Paper: PMC11950762 (part 1 of 2)
Source: Rummagene, which extracts columns of genes from supplementary tables. Genes are given as human symbols even where the study used another organism, and not in the table's order.

Column: BLOODA_ADV-2024-014354-mmc1.xlsx-Supplemental_Table_4-Supplemental_Table_4_Differentially_expressed_genes_upon_overexpression_of_GC_in_M07E_cells_as_compared_to_EV_control
Genes (1396): A4GALT, AAK1, ABCA1, ABCA4, ABCB1, ABHD4, ABHD5, ABI3BP, ABTB1, ABTB2, ACAP3, ACCS, ACE, ACE2, ACSBG1, ACSL1, ACSL4, ACSS1, ACTR3C, ACVR1B, ACVRL1, ADAM19, ADAMTS1, ADAMTS10, ADAMTS14, ADAMTS15, ADAMTS19, ADAMTS3, ADAMTS4, ADAMTS5, ADAMTS9, ADAP1, ADCY4, ADCYAP1, ADD3, ADM, ADM2, ADRA1D, ADRA2A, AFF2, AFF3, AGMAT, AGPAT4, AGRN, AGT, AHI1, AHRR, AICDA, AIM2, AK4, AKAP12, AKAP19, ALAD, ALAS1, ALDOA, ALOX5AP, ALPL, ALS2CL, AMHR2, AMOTL2, AMPD2, ANGPTL4, ANK2, ANKRD22, ANKRD33B, ANKRD35, ANXA1, ANXA2, ANXA2R, AOC3, AP5B1, APLN, APOBEC3D, APOBEC3G, APOL1, APOL2, APOL3, APOL6, APP, AQP1, AQP3, AQP9, ARAP2, ARHGAP23, ARHGAP30, ARHGAP33, ARHGEF17, ARHGEF26, ARHGEF3, ARID3B, ARID5A, ARL4A, ARRDC4, ARTN, ASAH2B, ASGR2, ASIC1, ASIC4, ASMTL, ASNS, ASPHD1, ASPHD2, ASTN1, ATF3, ATG16L2, ATP10A, ATP10D, ATP1B1, ATP6V1B2, ATP7B, ATP8A1, ATP8B4, AUTS2, AVPI1, B2M, B3GAT2, B4GALNT1, BAALC, BAG3, BAHCC1, BAIAP2L2, BAK1, BATF, BATF2, BATF3, BCAN, BCAR1, BCAR3, BCL2A1, BCL2L14, BCL3, BCL6, BDNF, BHLHE40, BIK, BIRC3, BLZF1, BMF, BMP2, BMP6, BMX, BNIP3L, BOC, BOP1, BRIP1, C11orf24, C11orf87, C11orf96, C19orf38, C1QTNF3, C1S, C1orf115, C1orf226, C21orf58, C2orf66, C3AR1, C4orf36, C5AR1, C5AR2, C6orf132, C9orf43, CA1, CA13, CA2, CABLES2, CACNA1D, CACNA1I, CACNB1, CACNB2, CALB1, CALD1, CAMSAP3, CAPS, CARD16, CARD6, CASP1, CASP10, CASP4, CASP7, CASP9, CASZ1, CBS, CBX2, CCDC3, CCDC7, CCDC71L, CCL1, CCL2, CCL3, CCL5, CCNA1, CCND3, CCR1, CCR6, CCR7, CCRL2, CD109, CD14, CD180, CD200, CD274, CD300A, CD300C, CD300LB, CD300LF, CD302, CD38, CD3E, CD40, CD40LG, CD48, CD55, CD58, CD68, CD69, CD74, CD79B, CDC37L1, CDC42EP4, CDCP1, CDH23, CDIP1, CDK3, CDK5RAP2, CDKN1A, CDKN1C, CDO1, CEACAM1, CEACAM19, CEBPA, CEBPB, CEBPD, CEBPE, CEP170B, CFI, CFLAR, CH25H, CHAC1, CHI3L1, CHI3L2, CHMP5, CHPF, CHPT1, CHST11, CHSY1, CIITA, CITED1, CKAP4, CLC, CLCN4, CLEC2A, CLEC2D, CLEC4D, CMPK2, CNTLN, CNTN2, COL11A1, COL15A1, COL1A2, COL4A2, COL6A1, COL6A3, COL6A5, COL6A6, COL9A2, COLQ, COQ10B, CORO2A, COXFA4L3, CPLX1, CPNE2, CPZ, CR1, CREM, CRISPLD1, CRISPLD2, CRLF2, CRYM, CSAG1, CSF1, CSF2RB, CSGALNACT2, CSMD2, CSRNP1, CST7, CTHRC1, CTNNBIP1, CTSB, CTSF, CTSL, CTSS, CTSV, CUEDC1, CXCL10, CXCL11, CXCL16, CXCL2, CXCL9, CXCR1, CXCR2, CXCR4, CXCR5, CYLD, CYP1A1, CYP1B1, CYP2D6, CYP4F11, CYSTM1, CYTH4, CYTIP, CYYR1, DAB1, DACH1, DAPK2, DAPP1, DCUN1D3, DDIT4, DDX60, DDX60L, DEGS2, DES, DESI1, DGKG, DGKQ, DHRS9, DHRSX, DHX58, DIP2C, DLX1, DLX2, DLX3, DMBX1, DNAJB5, DNAJB9, DNASE2, DNER, DNM1, DNM3, DNPEP, DOC2A, DOCK10, DOCK11, DOK6, DPEP1, DPP10, DTX3L, DUOX2, DUOXA2, DUSP1, DUSP16, DUSP2, DUSP5, DUSP6, EBF4, EBI3, ECEL1, EDARADD, EDEM2, EEPD1, EFHC2, EFNA1, EFR3A, EGFL6, EGLN1, EGR1, EGR2, EGR3, EGR4, EHD3, EHD4, EHF, EIF2AK2, ELANE, ELFN1, ELL2, ELN, EMB, EMP1, ENC1, ENDOD1, ENG, ENO2, ENPEP, ENPP2, ENPP6, ENTPD7, EPAS1, EPHA4, EPHB1, EPHB6, EPSTI1, EPX, ERAP2, ERG, ERMN, ERRFI1, ESAM, ESRP1, ETNPPL, ETS2, ETV4, ETV7, EVI2B, EXD3, EXOC3L1, EXOSC4, EXT1, F11R, F5, FADS2, FADS3, FAM107B, FAM124A, FAM171B, FAM229A, FAM3C, FAS, FASLG, FATE1, FBLN2, FBXO32, FBXO39, FBXO43, FBXO6, FCER1A, FCER1G, FCER2, FCGR1A, FCGR2A, FCGR2B, FCRLB, FGD5, FGF13, FGF23, FGF6, FGFBP3, FGR, FHL1, FILIP1L, FLCN, FLRT3, FLT1, FNDC3B, FNDC5, FOS, FOSB, FOSL1, FOSL2, FOXA1, FOXB1, FOXC1, FOXO1, FPR1, FPR2, FRRS1, FST, FTL, FURIN, G0S2, GAB3, GABRQ, GAD1, GAL3ST4, GALM, GALNT3, GATA2, GBP1, GBP2, GBP3, GBP4, GBP5, GBP6, GCH1, GCNT2, GCNT4, GDF15, GDF3, GFOD1, GFPT2, GFRA2, GGA3, GGT7, GHRL, GIMAP5, GIMAP8, GJA1, GJA4, GJA5, GJD3, GK, GKAP1, GLA, GLDC, GLIPR2, GLUL, GNA15, GNG7, GNLY, GOLGA8M, GOLGA8O, GOLM1, GPC2, GPR132, GPR137B, GPR141, GPR32, GPR65, GPR82, GPR84, GPR85, GPRC5C, GPSM2, GRAMD1B, GRAP2, GRIK4, GRIN3A, GRPEL1, GSDMC, GSKIP, GSTM2, GSTM5, GSTO1, GUCY2D, GYG1, GYS2, GZMA, GZMB, HAPLN3, HAVCR2, HBEGF, HBZ, HCK, HCLS1, HCST, HDAC11, HDC, HEG1, HELB, HELZ2, HEMGN, HERC5, HERC6, HES1, HGF, HIC1, HIF1A, HIVEP2, HK1, HK3, HLA-B, HLA-E, HLX, HMOX1, HOPX, HOXB5, HOXB6, HP, HPGD, HPN, HPSE, HRH1, HS3ST3B1, HSPA5, HSPA6, HTATIP2, HTR7, HTRA3, HVCN1, ICAM1, ICOS, ID1, ID2, IDNK, IDO1, IDUA, IFFO2, IFI27L2, IFI30, IFI35, IFI44, IFI44L, IFI6, IFIH1, IFIT1, IFIT2, IFIT3, IFIT5, IFITM1, IFITM2, IFITM3, IGFBP2, IGFBP3, IGFBP4, IGFBP6, IGFLR1, IGLON5, IGSF11, IGSF3, IGSF9B, IL10, IL10RA, IL11, IL12RB1, IL13, IL13RA1, IL13RA2, IL15, IL15RA, IL17RA, IL17RE, IL18BP, IL18R1, IL18RAP, IL1R1, IL1R2, IL1RAP, IL1RN, IL21R, IL23A, IL2RA, IL2RB, IL31RA, IL32, IL33R, IL4I1, IL4R, IL6, IL7R, ING5, INHBA, INHBE, INMT, INPP5A, INPP5F, IRF1, IRF4, IRF7, IRF8, IRF9, IRGM, ISCA1, ISG15, ISG20, ISL2, ITGA1, ITGA2, ITGAX, ITGB3, ITK, ITPKA, ITPRIPL2, IZUMO4, JAKMIP2, JAZF1, JDP2, JUN, JUNB, JUP, KALRN, KANK4, KCNA6, KCNJ2, KCNK10, KCNK17, KCTD17, KDM7A, KHK, KIAA0513, KIAA1671, KIF21B, KIF26A, KLF1, KLF12, KLF2, KLF4, KLF6, KLHDC7B, KLHL24, KLK10, KLRB1, KLRC1, KLRF2, KLRK1, KRT1, KRT72, KRT79, L2HGDH, L3MBTL1, LACC1, LACTB, LAMA5, LAMP3, LAP3, LDHA, LDLRAD3, LDLRAD4, LFNG, LGALS1, LGALS12, LGALS3BP, LGALS9, LGMN, LGR4, LGR6, LIF, LILRA6, LILRB3, LIMCH1, LIMK2, LINGO2, LIPC, LITAF, LNPEP, LOX, LOXL1, LPAR5, LPIN3, LRG1, LRP10, LRP12, LRP1B, LRRC18, LRRC32, LRRC37A3, LRRC37B, LRRC4B, LRRC61, LRRC7, LRRN2, LSAMP, LSS, LTBP4, LTC4S, LTK, LY6E, LYPD5, LYRM1, LYSMD2, MACROD2, MAFF, MAOA, MAP1A, MAP1B, MAP3K7CL, MAP4K1, MAPK13, MAPKBP1, MARCKS, MASP2, MBNL2, MBOAT7, MC1R, MCC, MCF2L, MCHR1, MCL1, MDFI, MDGA1, MED12L, MEGF10, MEP1B, METRNL, MEX3B, MFAP3L, MGAT4A, MGLL, MICAL1, MID1, MIDN, MLKL, MMP19, MMP7, MMP9, MNDA, MOB3B, MOCOS, MOV10, MPL, MPP1, MPZL3, MRAS, MRGPRX2, MS4A3, MSH5, MSLN, MT1X, MT2A, MTHFD2, MTURN, MUC13, MUCL1, MVP, MX1, MX2, MXD1, MXRA8, MYBL1, MYBPC2, MYCN, MYCT1, MYH11, MYLIP, MYLK, MYLK4, MYO10, MYO15B, MYO3B, MYO5C, MYOF, NABP1, NACC2, NAMPT, NAP1L3, NCAM1, NCEH1, NCF1, NCF2, NCOA7, NCS1, NDRG1, NDUFB9, NECAB1, NEO1, NES, NEU4, NEURL1, NEURL1B, NFATC2, NFIL3, NFIX, NHSL2, NHSL3, NKG7, NLRC5, NLRP3, NLRP7, NMI, NNMT, NOD2, NOS1AP, NOTCH2, NOX5, NOXA1, NOXRED1, NPC1, NPDC1, NPL, NR4A1, NR4A2, NR4A3, NRCAM, NREP, NRIP3, NRP1, NRTN, NRXN2, NT5E, NT5M, NTNG2, NTRK1, NYNRIN, OAF, OAS1, OAS2, OAS3, OASL, OAT, OCSTAMP, OGFR, OPTN, OSBPL6, OSGIN1, OSM, OSMR, OSTF1, OTOF, OTOG, OTOGL, OXER1, P2RY6, PALM, PARD3, PARD3B, PARP10, PARP12, PARP14, PARP16, PARP8, PARP9, PAX5, PBX1, PCBD1, PCDH10, PCDH19, PCGF5, PCK2, PCSK5, PCSK6, PDCD1LG2, PDE3A, PDE4B, PDE4D, PDE4DIP, PDE5A, PDE7A, PDGFRA, PDGFRB, PDK2, PDLIM4, PDZD2, PDZRN4, PEAR1, PECAM1, PELI1, PELI2, PERP, PF4, PFKFB3, PFKFB4, PGD, PHC1, PHF11, PHLDA1, PHLDA2, PICALM, PIK3AP1, PIM1, PIM2, PIP5K1B, PITPNC1, PKIA, PKIB, PKP2, PLA2G6, PLAC8, PLAUR, PLB1, PLCB1, PLCG1, PLEKHA4, PLEKHA5, PLEKHA7, PLEKHG1, PLIN2, PLN, PLSCR1, PLXNA1, PLXNA4, PM20D2, PMAIP1, PML, PMP22, PNPLA1, PNRC1, POMP, POU2F2, POU4F1, PPARD, PPFIBP1, PPOX, PPP1R13B, PPP1R16B, PPP1R3B, PPP1R3E, PRAF2, PRDM1, PRDM16, PRF1, PRICKLE2, PRKG2, PRNP, PROCA1, PROCR, PROX1, PRR7, PRRT2, PSAT1, PSMB10, PSMB9, PSMC1, PSME2, PTAFR, PTCH2, PTCHD4, PTGDR2, PTGER3, PTGIS, PTGS2, PTHLH, PTK7, PTPN3, PTPRC, PTPRE, PTPRG, PTRH1, PVR, PYGL, PZP, RAB11FIP1, RAB11FIP4, RAB11FIP5, RAB13, RAB20, RAB27A, RAB30, RAB37, RAB3D, RAB43, RAB9B, RAI14, RALGPS1, RALYL, RAMP1, RASAL1, RASD1, RASGEF1C, RASGRP3, RASGRP4, RASIP1, RASL11A, RASSF7, RBCK1, RBFOX1, RCN1, RCN3, RCOR2, RD3, RDH10, REC8, RELL1, RFPL4A, RGS1, RGS16, RGS9, RGS9BP, RHBDF2, RHOC, RNASET2, RNF10, RNF122, RNF144A, RNF149, RNF157, RNF19B, RNF213, RNF43, RPS17, RPS6KA5, RPS6KC1, RRAD, RSAD2, RTN4R, RUNX1T1, RUNX2, RUNX3, S100A11, S100A4, S100A9, S100P, S1PR1, S1PR4, SACK1A, SALL2, SAMD15, SAMD4A, SAMD9, SAMD9L, SAMHD1, SAMSN1, SARM1, SAT1, SBK3, SBNO2, SCARA3, SCIMP, SCN3A, SCNN1A, SCNN1D, SDC4, SDF2L1, SDSL, SEC11C, SEC14L2, SEC16B, SEC24D, SECTM1, SEMA3F, SEMA4A, SEMA4B, SEMA4C, SEMA6B, SEMA6C, SEMA7A, SERPINA1, SERPINB3, SERPINB4, SERPIND1, SERPINE1, SERPING1, SERTAD1, SESTD1, SETBP1, SETD7, SFT2D1, SGSH, SH2B2, SH2D2A, SH3KBP1, SHANK3, SHC4, SHD, SHISA5, SHROOM4, SIDT2, SIGLEC1, SIGLEC12, SIGLEC7, SIGLEC9, SIK1, SIPA1L1, SIPA1L2, SIX1, SLAMF1, SLAMF7, SLAMF8, SLC12A8, SLC15A3, SLC16A7, SLC17A2, SLC1A6, SLC20A1, SLC22A11, SLC22A23, SLC25A42, SLC26A4, SLC27A2, SLC27A6, SLC2A14, SLC2A3, SLC2A4, SLC2A5, SLC2A9, SLC31A2, SLC35D3, SLC38A8, SLC39A14, SLC3A2, SLC41A1, SLC41A2, SLC4A11, SLC51A, SLC52A3, SLC5A5, SLC7A11, SLC7A8, SLC9A3, SLC9A9, SLFN5, SLITRK4, SMAD6, SMIM17, SMOX, SMTNL1, SNX20, SOBP, SOCS1, SOCS2, SOCS3, SP100, SP110, SP140, SP140L, SP6, SP7, SPATA2L, SPATS2L, SPEG, SPHK1, SPI1, SPINK2, SPIRE1, SPNS2, SPOCD1, SPOCK2, SPP1, SPRED3, SPRY1, SPRY4, SPRYD3, SPSB1, SPTA1, SPTB, SRGAP3, SRGN, SRL, SRXN1, SSTR1, SSTR2, ST3GAL1, ST3GAL3, ST6GAL1, ST6GAL2, ST8SIA6, STAB1, STAMBPL1, STAR, STARD13, STARD9, STAT1, STAT2, STAT4, STC2, STK17B, STON1, STON2, STOX2, STRIP2, STX11, STX1A, SULT1C4, SURF4, SUSD4, SVOPL, SYNPO, SYT3, SYT4, SYTL1, SYTL3, SYTL4, TAF13, TAGAP, TAGLN, TBC1D16, TBC1D2, TBX2, TBX21, TCFL5, TCN1, TCN2, TDO2, TDRD7, TDRD9, TEAD3, TET1, TEX29, TFCP2L1, TFPI2, TGFBR2, TGIF1, THBD, THBS1, THEMIS2, THPO, THSD1, TIMP1, TIMP3, TJP1, TLCD2, TLR1, TLR3, TLR4, TLR5, TLR6, TLR8, TM4SF18, TMED8, TMEM108, TMEM150B, TMEM150C, TMEM154, TMEM158, TMEM163, TMEM170B, TMEM184A, TMEM217, TMEM221, TMEM229B, TMEM25, TMEM26, TMEM51, TMEM54, TMEM72, TMEM92, TMIGD2, TMSB10, TMSB15A, TMTC1, TNFAIP6, TNFRSF10A, TNFRSF10C, TNFRSF10D, TNFRSF12A, TNFRSF19, TNFRSF1B, TNFRSF25, TNFRSF8, TNFRSF9, TNFSF10, TNFSF13B, TNFSF14, TNFSF4, TNK2, TNS3, TOB1, TOP1MT, TP53INP1, TP53INP2, TPM2, TRAF1, TRAF5, TRAFD1, TREML2, TRIB1, TRIB3, TRIM14, TRIM21, TRIM22, TRIM25, TRIM38, TRIM45, TRIM56, TRIM71, TRPC1, TRPV2, TSKU, TSPAN11, TSPAN15, TSPAN2, TSPAN32, TSPAN7, TTC3, TTC39A, TTLL10, TUBAL3, TUBB3, TUBB6, TUBG2, TVP23B, TVP23C, TXNDC16, TXNDC2, TYMP, UAP1L1, UBASH3B, UBE2L6, UBLCP1, UNC5B, UNC93B1, UPP1, UROC1, USH1C, USH1G, USP18, VASH2, VASP, VCAN, VDR, VEGFA, VEGFC, VEPH1, VGF, VMAC, VSIG10L, VTN, VWA1, WDFY4, WFDC1, WNT11, WNT5B, WNT8B, XAF1, YBX2, YBX3, YPEL1, YPEL3, ZBED3, ZBP1, ZBTB32, ZBTB8A, ZC3H6, ZDHHC23, ZFP30, ZFP36, ZFPM2, ZFYVE28, ZNF175, ZNF248, ZNF267, ZNF467, ZNF521, ZNF683, ZNF69, ZNF697, ZNF709, ZNFX1, ZSWIM5

Column: BLOODA_ADV-2024-014354-mmc1.xlsx-Supplemental_Table_5-Supplemental_Table_5_Differentially_expressed_genes_upon_overexpression_of_GC543_in_M07E_cells_as_compared_to_EV_control; BLOODA_ADV-2024-014354-mmc2.pdf-33-Gene_symbol
Genes (43): APOL2, APOL3, AQP1, CASP1, CD274, CXCL10, CXCL11, CXCL9, DTX3L, EPSTI1, GBP1, GBP4, GBP5, GOLM1, HAPLN3, HEG1, IDO1, IFI30, IFI35, IFI44, IFI6, IFITM1, IFITM3, IL18BP, KLHDC7B, LGALS3BP, MT2A, MX2, NLRC5, OAS3, PARP14, PARP9, RNF213, RSAD2, SAMD9L, SAMHD1, SOCS1, SOCS3, STAT1, STAT2, TNFSF10, TRIM14, TRIM22

Column: BLOODA_ADV-2024-014354-mmc1.xlsx-Supplemental_Table_6-Supplemental_Table_6_Differentially_expressed_genes_upon_overexpression_of_GC_in_TF1_cells_as_compared_to_EV_control
Genes (989): ABCA1, ABCB1, ABCB6, ABCC2, ACR, ACRV1, ACSBG1, ACSL1, ACSM3, ACTA2, ADAM28, ADAMTS1, ADAMTS14, ADAMTS3, ADAMTS4, ADAMTS9, ADAMTSL4, ADAP1, ADCYAP1, ADM2, ADORA2A, ADRA1D, ADRA2A, AFF2, AGPAT4, AGT, AHDC1, AHNAK, AHSP, AIM2, AJUBA, AKR1C1, AKR1C2, AKR1C3, ALAD, ALAS2, ALB, ALDH1A1, ALOX5, ALPK1, ALPK3, ALPL, AMIGO2, ANGPT2, ANK1, ANK3, ANKRA2, ANKRD22, ANKRD29, ANKRD31, ANKRD55, ANKRD6, ANTXR2, ANXA5, APC, APLF, APLP1, APOC1, APOL1, APOL6, AQP10, ARHGAP20, ARHGAP29, ARHGAP31, ARHGAP42, ARHGAP6, ARHGEF17, ARL4D, ARMC7, ARNT2, ARPP21, ARRDC2, ASGR2, ASIC4, ASNS, ASPHD2, ATF3, ATP1B1, AVPR2, B4GALT4, BAG1, BATF, BATF2, BATF3, BCL2A1, BCL3, BCL6, BCL9L, BEST1, BFSP1, BHLHE40, BMF, BMX, BNIP3L, BRSK1, BTBD19, BTG2, C11orf21, C11orf24, C11orf96, C12orf42, C12orf76, C16orf54, C3AR1, C3orf80, C5, C9orf72, CA1, CA5B, CABYR, CACNA2D1, CACNA2D3, CACNA2D4, CACNB3, CACNG4, CARD6, CASP1, CASP9, CASQ2, CBR3, CBS, CBX2, CCDC71L, CCDC9, CCL2, CCL26, CCL3, CCL3L1, CCL5, CCL7, CCL8, CCNJL, CCNO, CCR1, CCR7, CD109, CD200R1, CD274, CD300C, CD36, CD3D, CD44, CD48, CD55, CD69, CD72, CD93, CDC37L1, CDCP1, CDH15, CDH5, CDKN1A, CEACAM19, CEBPB, CEBPD, CETN3, CFI, CGNL1, CH25H, CHAC1, CHAD, CHD5, CHPF, CHRD, CHRNA2, CHRNA6, CHST11, CHSY1, CIITA, CISH, CITED1, CKAP4, CLCA1, CLCF1, CLDN1, CLDN16, CLEC10A, CLEC2B, CLEC4D, CLMN, CLNK, CLU, CMTM7, CNGB1, CNRIP1, COBLL1, COL14A1, COL3A1, COL6A1, COL6A5, CPA3, CPED1, CPLX1, CR1, CR2, CRADD, CREB3L1, CRIP2, CRISP2, CRISP3, CSF1, CSF3R, CSGALNACT2, CSN1S1, CSRP3, CSTA, CTH, CTSL, CTSV, CXCL1, CXCL10, CXCL11, CXCL2, CXCL3, CYP26B1, CYP2S1, CYP3A5, CYSLTR2, CYSTM1, CYTH4, CYTIP, DAPK2, DCUN1D3, DDIT3, DDIT4, DDN, DDX59, DDX60, DDX60L, DENND3, DEPTOR, DGKB, DHRS3, DHRS9, DHX58, DIO2, DIS3L2, DISP2, DLGAP3, DMBX1, DPF3, DPYSL2, DUSP5, DUSP6, DUSP9, DYNLT1, DYSF, E2F2, EBI3, EDEM3, EDIL3, EDNRB, EFNB2, EFR3B, EGLN3, EGR1, EGR3, EHD2, EHF, EIF1B, ELFN1, EMC2, EML2, EML6, EMP1, ENC1, ENOX1, ENTHD1, ENTPD6, EPB41, EPB41L4A, EPB42, EPHA2, EPHA3, EPHA4, EPHB3, EPHB4, EPPK1, EPSTI1, EQTN, ERG, ERMAP, ERVFRD-1, ESM1, ETNPPL, ETS1, ETV4, ETV5, EVPL, EXOC3L1, F11R, F12, F13A1, F8, FAHD2B, FAM107B, FAM110D, FAM114A1, FAM13B, FAM3C, FAM86B1, FAS, FAXDC2, FBN1, FBXO27, FBXO32, FBXO6, FCER1A, FCER1G, FCER2, FCGR1A, FCGR2A, FCGR2B, FCRLA, FCRLB, FDXR, FGF2, FHL2, FHOD3, FKBP1B, FMO5, FN1, FOXA2, FOXO4, FPGT, FREM1, FRMPD1, FSIP2, FST, FXYD3, FZD5, GAB1, GADD45A, GALNT13, GALNT14, GALNT3, GALNT5, GAPT, GATA3, GATM, GBP1, GBP2, GBP4, GBP5, GCA, GCSAML, GDF11, GDF15, GDF3, GFI1B, GFOD1, GFPT2, GGN, GGT5, GJA1, GJA5, GJC2, GK, GLCCI1, GLDC, GLI2, GLUL, GMPR, GNG2, GNG4, GNS, GOT1, GP5, GPCPD1, GPER1, GPNMB, GPR137C, GPR146, GPR174, GPR3, GPR84, GPRIN3, GPT, GPX8, GRAMD4, GTF2H2, GTF2H3, GYG1, GYPA, GYPB, GYPE, GZMA, HABP4, HAMP, HAPLN3, HAVCR2, HBD, HBEGF, HBG2, HBZ, HCK, HEG1, HELLS, HELZ2, HEPACAM2, HES1, HEXIM1, HEY1, HGF, HIC1, HID1, HK3, HLA-DQA1, HLA-DQB1, HLX, HMCN1, HOXB9, HPGD, HPS4, HPSE, HS3ST3B1, HSBP1L1, HSD17B7, HSF4, HSPA12B, HSPA2, HSPA5, HSPA6, HSPB1, ICAM1, ICOS, ID3, IFI16, IFI27, IFI30, IFI35, IFI44L, IFI6, IFIT1, IFIT2, IFIT3, IFIT5, IFITM1, IFT43, IGFBP2, IGFBP5, IGLON5, IGSF10, IGSF3, IKZF2, IKZF3, IL10, IL11, IL15, IL15RA, IL1B, IL1RAP, IL21R, IL2RA, IL2RB, IL2RG, IL31RA, IL33R, IL4I1, IL4R, INHBE, INMT, INPP5A, IRF1, IRF7, IRGM, ISG15, ISL2, ITGA6, ITGAM, ITGB1BP2, ITGB3, ITGB5, ITK, ITM2A, JADE1, JAM2, JDP2, JPH4, JUNB, JUP, KCNJ13, KCNMA1, KCNMB4, KCTD11, KCTD14, KDR, KDSR, KIAA0513, KIAA1217, KIF19, KIFAP3, KIRREL2, KLF1, KLF7, KLF9, KLRC4, KLRG2, KREMEN1, KRT15, KRT72, KRT73, L2HGDH, LAMB3, LAMC1, LBH, LBP, LCN6, LEPROT, LIFR, LIMK2, LINGO1, LIPH, LITAF, LMLN, LONRF1, LONRF2, LOXL2, LOXL4, LPAR2, LRG1, LRP10, LRRC25, LTBP1, LTC4S, LTK, LYRM1, LYRM9, LYST, MAFF, MAG, MAP1B, MAP3K6, MBOAT1, MCC, MDGA2, MEGF10, MESP1, METRN, MLC1, MME, MMP1, MMP14, MMP15, MMP9, MNDA, MOCOS, MORN4, MPL, MRGPRX2, MS4A3, MT1X, MT2A, MTA3, MTHFD2, MTUS2, MUC16, MUC20, MUC4, MVP, MX2, MXD3, MXD4, MYBPC2, MYO5C, N4BP3, NABP1, NAMPT, NAV1, NBPF1, NBPF4, NBPF6, NCEH1, NCOA7, NDRG1, NDRG2, NEB, NEFM, NEK6, NFAM1, NHSL2, NINJ1, NKAIN2, NKG7, NKPD1, NKX3-1, NLRP12, NLRP3, NNMT, NOVA2, NOX3, NOX5, NOXO1, NOXRED1, NPC1, NPPA, NPPC, NPR3, NPTXR, NR5A1, NRCAM, NRP1, NXPH3, NYNRIN, OAS1, OAS2, OAS3, OASL, ODF2L, OIT3, OLFML2B, OLFML3, OLIG1, OLIG2, OPLAH, OR2W3, OSBPL10, OSCAR, OSM, OVGP1, P2RY6, PADI1, PADI4, PALM3, PAPPA, PAPSS2, PAQR8, PARD3B, PARP9, PCED1B, PCK2, PCNT, PCSK4, PDE2A, PDE4B, PDGFA, PDGFD, PDZD2, PDZK1IP1, PELI1, PERP, PFN2, PGBD1, PGM5, PHACTR4, PHLDA1, PHLDA2, PHLDB2, PHOSPHO1, PIK3AP1, PIK3C2B, PIM1, PITPNM2, PITRM1, PIWIL3, PKDREJ, PKLR, PLAUR, PLCD4, PLCL1, PLD1, PLEK, PLEKHA6, PLEKHA7, PLEKHN1, PLGLB2, PLGRKT, PLK2, PLN, PLSCR1, PLVAP, PLXNA1, PLXNA4, PMAIP1, PMP22, POLN, PORCN, POU2F2, POU6F2, PPARD, PPBP, PPM1J, PPP1R13B, PRDM1, PRDM5, PRDM8, PRF1, PRG2, PRG4, PRICKLE4, PRKAR1B, PRNP, PROK2, PRR5L, PRSS23, PSAT1, PTCH2, PTGDR2, PTGFRN, PTGS2, PTPN1, PTPN5, PTPRR, PTRH1, PTX3, PURG, PVRIG, PXDC1, PYGL, QPCT, QRICH2, QSOX1, RAB11FIP2, RAB33A, RAB39B, RADIL, RANBP3L, RASL11A, RASL11B, RASSF4, RASSF8, RASSF9, RBM11, RBM47, RBMS1, RCAN2, RDH10, REEP6, RFX2, RFX8, RGCC, RGS1, RGS6, RHBDL3, RHOU, RIMBP3, RNASE1, RNASE4, RND1, RNF144A, RNF19B, RNF43, RP1L1, RPP25, RPS6KA2, RPS6KA5, RRAD, RSAD2, RTKN2, RTN1, RTN4RL2, RTP4, RUMY1, RUMY4, RXFP1, RYR3, S100A10, S100A4, SACK1A, SAMD11, SAT1, SBK3, SBNO2, SCN4A, SCOC, SCRT2, SDC1, SDC2, SDC4, SDCBP2, SELL, SELPLG, SEMA3C, SEMA4A, SEMA4B, SEMA6B, SEMA7A, SERPINB3, SERPINB4, SERPIND1, SERPING1, SERPINH1, SERPINI1, SERPINI2, SESN2, SETBP1, SFRP5, SFXN3, SGMS2, SH3RF2, SHANK3, SIGLEC12, SIGLECL1, SIRPB1, SLA, SLAMF1, SLAMF8, SLAMF9, SLC10A5, SLC12A8, SLC15A3, SLC1A3, SLC1A4, SLC20A1, SLC22A15, SLC22A31, SLC23A3, SLC26A7, SLC27A2, SLC2A3, SLC46A3, SLC4A1, SLC67A1, SLC6A19, SLC7A11, SLC7A8, SLC8A3, SLCO2B1, SLCO4C1, SLFN14, SMAD6, SMARCA1, SMCO4, SMIM3, SMTNL1, SNAPC1, SNAPC2, SNTA1, SNX10, SOCS1, SOCS2, SOCS3, SOX15, SOX4, SPHK1, SPIN4, SPNS2, SPNS3, SPOCD1, SPOCK2, SPP1, SPRED3, SPRY1, SPRY4, SPRYD3, SPSB1, SPTB, SRPX, SRPX2, ST6GALNAC3, STAC, STARD13, STARD9, STAT1, STOM, STON1, STON2, STRA6, STRIP2, STX11, STX1A, SUCNR1, SULF1, SYNE2, SYNGAP1, SYNGR1, SYNPO, SYNPO2, SYT6, SYTL4, SYTL5, TAC4, TANC2, TAP2, TBC1D4, TBCEL, TBL1Y, TBR1, TBX2, TCN1, TDRD9, TECTA, TEK, TEX14, TEX15, TEX29, TFDP2, TGFBR2, TGFBR3L, TGFBRAP1, TGM5, THBD, THBS1, THEMIS2, THRSP, THSD1, TIMP1, TIMP2, TLR5, TM4SF1, TMCC3, TMEM108, TMEM128, TMEM154, TMEM156, TMEM158, TMEM169, TMEM52, TMEM54, TMEM65, TMEM74, TNFAIP3, TNFAIP6, TNFRSF1B, TNFSF10, TNFSF9, TNIP3, TP53, TP53INP1, TPM4, TPSAB1, TPSD1, TPSG1, TRAF1, TRIB1, TRIB2, TRIB3, TRIM22, TRIM58, TRIM67, TRIM71, TRIQK, TSEN15, TSPAN17, TSPAN32, TSPAN33, TSPAN6, TTC32, TTC39A, TTLL10, TUBB3, TUBE1, TULP3, TXK, UAP1L1, UBALD2, UBASH3B, UCP3, ULBP1, ULBP2, UPK1A, UPK1B, USHBP1, VANGL1, VASH1, VCAN, VDR, VEGFA, VGF, VLDLR, VSIG4, VSTM1, VTN, WASF1, WDR49, WNT9B, WWC3, XBP1, XIRP1, XIRP2, YES1, ZBTB32, ZBTB38, ZBTB8A, ZDHHC14, ZDHHC19, ZDHHC24, ZFP36, ZNF124, ZNF232, ZNF425, ZNF521, ZNF558, ZNF620, ZNF69, ZNF763, ZNF778, ZNF79, ZSCAN16

Column: BLOODA_ADV-2024-014354-mmc1.xlsx-Supplemental_Table_7-Supplemental_Table_7_Differentially_expressed_genes_upon_overexpression_of_GC543_in_TF1_cells_as_compared_to_EV_control
Genes (155): ACY1, ADAMTS4, ADCYAP1, ADM2, ALPK3, ANKRD6, ANKRD9, ANTXR2, APC, ARHGAP31, ARHGAP42, ARHGAP9, ARID5B, ARNT2, ASNS, ATP8B4, AVPR2, BCAT2, BFSP1, BIRC3, BMP2K, BTG2, C11orf96, CAB39L, CARD6, CD40LG, CDR2L, CHAC1, CHCHD10, CHPF, CLCA1, CLCA2, CLEC11A, CLEC7A, CLNK, CNR1, COL3A1, CPLX1, CSF2RA, CYP26B1, CYP3A5, DDIT4, DGKI, DHRS3, DIO2, DRAM1, DYNLT1, EDIL3, EDNRB, EGLN3, EIF3CL, EPHA2, EPHA4, ERVFRD-1, ETV4, FAHD2B, FAT4, FBN1, FBXO27, FMN1, FN1, FRY, GAB1, GALNT5, GBP2, GCNT4, GCSAML, GCSH, GDF11, GDF3, GPER1, HAVCR2, HBA2, HECW2, HEY1, HID1, HIVEP2, HLA-DQB1, HPGD, HPRT1, HPS4, HS6ST3, IGFBP5, IL18RAP, IL2RA, IL33R, IRAK2, JADE1, JDP2, KDR, KIF26B, LCN6, LIMCH1, LIPH, MAP1A, MED12L, METRN, MPL, MUC20, NAV1, NEB, NMU, NOMO2, NOX3, NXPH3, OIT3, PADI4, PCDH17, PDE4DIP, PDGFRA, PHLDA1, PIK3C2B, PIM1, PLEKHM3, POU2F2, PRG2, PSAT1, PTRH1, PURG, RAB30, RANBP3L, RFTN2, RHCE, RUMY4, RYR3, SELL, SGK1, SLA, SLC1A3, SLC6A12, SLCO2B1, SLCO4A1, SNX10, SOX4, SPTBN5, SRPX, STARD9, SUCNR1, SYNGAP1, SYTL4, TBCEL, TFDP2, TMEM52, TNFRSF9, TP53INP1, TSPAN6, TTBK2, TUBE1, VAMP7, VLDLR, XIRP2, ZBTB8A, ZDHHC19, ZNF425, ZNF778

Column: BLOODA_ADV-2024-014354-mmc2.pdf-3-Gene_symbol
Genes (43): ADAM19, AKAP12, ANKRD22, BATF2, CASP1, CCL3, CD14, CYTIP, DES, EGR2, EMP1, FCGR1A, GBP1, GBP2, GFPT2, GZMA, GZMB, HLX, IDO1, IFITM3, IGFBP3, IGLON5, IL10RA, IL1RN, IL2RA, ISG20, KLHDC7B, MNDA, NOD2, OAS2, OSMR, PLN, RAB20, RASL11A, RRAD, SERPINA1, SERPINB3, SERPINB4, SLAMF1, SLC12A8, THBS1, TNFSF10, VTN

Column: BLOODA_ADV-2024-014354-mmc2.pdf-4-ITK
Genes (46): ADAMTS9, ANGPTL4, APOL6, BHLHE40, BOC, CCR1, CCR7, CEBPE, CITED1, CSMD2, DMBX1, ERMN, FCRLB, FLT1, GPR32, GPR84, HAPLN3, HDC, HEG1, HELZ2, HK3, IFI6, IFIT3, IL31RA, IL33R, INHBA, ISG15, LITAF, MOCOS, MRGPRX2, MX2, NT5E, PRNP, RDH10, SAT1, SECTM1, SIGLEC12, SLC7A8, SMOX, SOCS3, SPOCD1, SPP1, TCN1, TNFRSF8, TUBB3, VDR
